Gene lists read by software from the paper's tables and supplementary files (Rummagene). Names were converted to human gene symbols, whatever the organism studied; row order is not kept.

Genes (47): HSBP1L1, BHLHE40, CCDC120, CCNG2, C15orf62, EHBP1L1, CTSV, EVPL, DUSP1, ARHGAP27, EPHA1, ACER2, FBXO2, CSRNP1, IL17RE, DBI, BATF2, DOK4, DENND2D, ECHDC3, ARHGAP32, DUOX1, FAAH, GRHL1, DUOXA1, ARHGEF10L, FHIP1A, FLNB, BNIPL, ALDH3B2, ARMCX2, CA13, HOXC6, CAPN12, ADAMTSL5, CCDC88B, IFNGR2, CXCL2, CDIP1, EPHX3, H2AC6, ARRDC3, ANKRD50, ACTG1, IL13RA1, FXYD5, CDC42EP5
Column: CTM2-15-e70534-s002.pdf-7-Unnamed_0

Genes (46): NLRX1, PLEKHM1, LPAR5, KLK6, INPPL1, LEMD1, KLF6, QSOX1, JUNB, NMU, PRXL2B, RPH3AL, IRX5, RAPGEF3, NBEAL2, ITGB7, PRICKLE4, NR1D1, MMRN2, RIPK4, MTSS1, LRRC75B, LRP10, LDAF1, MYD88, RETSAT, MAST4, PROM2, PARVA, PLEKHG5, KLHDC8B, REC8, LXN, PCBP4, RAPGEFL1, KLF8, PITX1, PPP1R13L, NAGK, NYNRIN, LIG4, MINDY1, MROH6, LEP, MGST3, LRAT
Column: CTM2-15-e70534-s002.pdf-8-Gene

Genes (27): YPEL3, TMEM184A, STXBP5, ZDHHC21, TMEM79, SIM2, TOR4A, TNFRSF14, SIAE, TNNI2, UBE2E1, ZNF750, SLC43A3, TACSTD2, VAMP5, SYTL1, TRIM5, ZNF888, S100A3, SLC22A15, SYT8, SH3BP2, UNC13D, VSIR, TNFRSF10B, TNFRSF10A, TOB1
Column: CTM2-15-e70534-s002.pdf-9-Gene

Paper: PMC12635425
